Paper: PMC5005773
Source: Rummagene, which extracts columns of genes from supplementary tables. Genes are given as human symbols even where the study used another organism, and not in the table's order.

Column: BMRI2016-2090286.nxml--Gene_symbol
Caption: value < 0.01, which imply significant relations of these responsive modules to cancer processes (**Table 2**)  Functional annotation of driver-responsive network to KEGG signaling pathways (p value < 0.01)SPARCL1TRPC6P53_SIGNALINGMTOR_SIGNALINGNOTCH_SIGNALINGEFEMP2MX2PLA2G4CST6GALNAC5PLATNOD_LIKE_RECEPTOR_SIGNALINGCYTOSOLIC_DNA_SENSINGJAK_STAT_SIGNALINGTCF21GCNT3MSR1PTPRHHKDC1CDH13T_CELL_RECEPTOR_SIGNALINGCFIMAPK_SIGNALINGARL14S100PTGF_BETA_SIGNALINGDOCK2TOLL_LIKE_RECEPTOR_SIGNALINGB_CELL_RECEPTOR_SIGNALINGTNFRSF1BFC_EPSILON_RI_SIGNALING
Genes (18): ARL14, CDH13, CFI, DOCK2, EFEMP2, GCNT3, HKDC1, MSR1, MX2, PLA2G4C, PLAT, PTPRH, S100P, SPARCL1, ST6GALNAC5, TCF21, TNFRSF1B, TRPC6
